Paper: PMC13636219
Source: Rummagene, which extracts columns of genes from supplementary tables. Genes are given as human symbols even where the study used another organism, and not in the table's order.

Column: v1.xml-Table_1-Name_of_the_gene
Genes (5): BAX GAPDH ZAR1 BCL2 MFN2
